Paper: PMC5308646
Source: Rummagene, which extracts columns of genes from supplementary tables. Genes are given as human symbols even where the study used another organism, and not in the table's order.

Column: oncotarget-07-61215-s010.xlsx-Module-black
Caption: specific developmental stages or with the entire developmental process (Figure 4, Figure S4 and **Dataset S8**)
Genes (525): AASDHPPT, ABCE1, ABHD10, ABHD12, ABRACL, ACAA2, ACBD6, ACIN1, ACKR2, ACO1, ACOX1, ADCK2, ADGRL2, ADSL, AGPAT2, AGPAT5, AIF1L, AIMP1, AKR1A1, ALG14, ALPL, ALPP, ALS2, AMMECR1, AMOTL2, ANP32A, ANPEP, ANXA11, ANXA2, ANXA3, AP2M1, AP3D1, APBB2, APLP2, APOOL, AQP3, ARF4, ARFIP2, ARFRP1, ARPC5, ASAH1, ATAD3A, ATP11A, ATP5F1A, ATP5PB, ATP6V0B, ATP6V1A, ATRAID, AUH, B3GLCT, B4GALT5, BABAM2, BASP1, BCAT1, BIN2, BMAL2, BTF3L4, BTRC, C1GALT1C1, C1orf115, C2CD2, C4orf51, C6orf132, C6orf47, CA2, CAB39, CABYR, CAD, CANX, CAPN15, CASKIN2, CBLB, CBX5, CCDC22, CCDC90B, CCNC, CCNG1, CCNY, CCNYL1, CCPG1, CCT5, CCT6A, CD55, CDC123, CDC25B, CDCA3, CDK11B, CDK6, CHAC2, CHCHD4, CIAO1, CIAO2A, CKAP4, CLDN10, CLDN22, CLDN4, CLIC4, CLK3, CLN3, CLTA, CLTC, CNIH4, CNOT6, CNPY2, CNST, COBL, COL9A3, COLEC12, CPSF3, CSE1L, CTH, CTNNAL1, CTSL, CTSZ, CYP2S1, CYP51A1, DAG1, DCAF10, DCTN6, DDRGK1, DDX1, DDX23, DENND4C, DHCR24, DLAT, DLD, DNAJC6, DNMT3L, DPH1, DSC2, DSG2, DSP, DTWD1, DVL3, ECPAS, EEF2KMT, EFHD1, EFNA1, EHMT2, EIF1, EIF2B4, EIF2B5, EIF3E, ELF3, ENTPD1, EPB41L1, EPCAM, EPS8L2, ERG28, ESRRB, ESYT2, EXOSC8, EXPH5, FAIM, FAM110B, FAM120A, FAM20B, FAM3C, FARSA, FASTK, FASTKD1, FASTKD2, FHL2, FKBP5, FNBP1, FOXN3, FRMD4A, FXN, G3BP1, GALNT10, GART, GATA2, GATA3, GATB, GCLM, GGA1, GGA2, GJA1, GLIPR2, GM2A, GNG10, GORASP1, GPRC5A, GSTO1, GTF2H5, GYS1, HACL2, HADHA, HAVCR1, HDGF, HELB, HIKESHI, HMGCR, HMGCS1, HPSE, HSD17B12, HSD17B7, HSH2D, HSP90AA1, HSP90B1, HSPA4, HTATIP2, HTRA2, IARS1, IARS2, IBTK, IDI1, IFNAR1, IGSF3, INAVA, INPPL1, IPO5, ISYNA1, ITGB1BP1, ITGB5, ITM2B, KANK4, KHDRBS3, KIF21A, KIFC2, KPNB1, KRT18, LACTB2, LAMA1, LAMC1, LAMTOR2, LARS1, LASP1, LDHB, LIMK2, LIPH, LPCAT3, LRP2, LRRC59, LRRFIP1, LSM5, LSM6, LYPLA2, MAGI3, MANBA, MAPK14, MBNL3, MCCC2, MCFD2, MCUR1, MDH1, MED21, METTL2A, METTL3, METTL5, METTL8, MFN2, MIDN, MIIP, MIOS, MLF1, MMAB, MOB3B, MORN1, MPZL1, MRPL13, MRPL42, MRPS10, MRPS2, MRPS9, MTFR1, MTHFD1, MTMR6, MTX1, MTX3, MVK, MXRA7, MYH10, MYL5, MYOF, MYORG, NADK, NAGA, NARS1, NCAM2, NCOA4, NDOR1, NDUFA12, NDUFA5, NDUFA9, NECTIN3, NEK6, NOMO2, NOMO3, NR1H3, NRDC, NSMCE2, NT5C, NT5DC1, NTPCR, NUCKS1, NUP58, OCLN, ODR4, OLA1, PABPC1, PAICS, PALLD, PCDH1, PCNP, PCSK6, PCYT2, PDGFA, PERP, PFKFB4, PICK1, PIGK, PIGN, PIP5K1B, PISD, PITPNB, PITPNC1, PKP2, PKP4, PLAC8, PLEKHA1, PLPP3, PLTP, PLXND1, PNPLA6, POLE2, POMZP3, PPIAL4G, PPID, PPP1CA, PPP1R7, PPP2R3A, PPT1, PRAP1, PRDX1, PRDX4, PREB, PRELID3B, PRIM1, PRMT5, PROM1, PRSS23, PRXL2A, PSMA1, PSMA4, PSMC1, PSMC6, PSMD7, PTBP3, PTGES, PTHLH, PTPN21, PTPRF, PTPRU, PUDP, PUM1, RAB11FIP4, RAB15, RAB18, RAB31, RAB8A, RAD23B, RALGAPA2, RARS1, RASSF4, RBM12, RBM45, RBM47, RBM48, RBSN, RCN2, RDH11, RDH14, REEP1, REEP6, RER1, RFLNB, RGCC, RHOC, RIDA, RIN2, RNF39, RNH1, RNPEPL1, RPL21, RSPH10B2, RTCB, RTEL1, RUNX1, RYR1, S100A16, SACK1H, SAMM50, SAPCD2, SC5D, SCP2, SDE2, SEC13, SELENOF, SEMA6A, SH3BP4, SH3BP5L, SH3D19, SHISA5, SHROOM3, SIX5, SKIC3, SLC11A2, SLC17A5, SLC25A23, SLC27A2, SLC28A3, SLC2A1, SLC35B4, SLC38A1, SLC39A4, SLC44A2, SLC4A11, SLC4A2, SLC5A6, SLC6A19, SLC8B1, SLCO4C1, SLK, SMAD5, SMAP1, SMAP2, SMPD1, SMPDL3A, SNAP23, SNX17, SNX2, SNX3, SNX8, SOWAHA, SPA17, SPATA2, SPIN4, SPTLC2, SQLE, SRD5A3, SRPRB, SSBP1, ST6GAL1, ST6GALNAC1, STAU1, STEAP3, TACO1, TACSTD2, TAF5, TARS1, TAX1BP3, TBPL1, TBX3, TCF7L2, TCP1, TEAD1, TES, TET1, TET2, TFCP2L1, TFRC, THAP1, THAP6, TIMM9, TJP2, TMBIM4, TMED10, TMED2, TMEM106C, TMEM11, TMEM120A, TMEM161A, TMEM179B, TMEM205, TMEM250, TMEM86A, TMPRSS2, TMTC4, TNS3, TONSL, TOX4, TPCN1, TPCN2, TPM4, TPMT, TRIM39, TSLIG3A, TSPAN6, TTPAL, TUBB4A, TWF1, TXNRD2, TYRO3, UAP1L1, UBXN2B, UCHL5, UGCG, UNC50, UQCRB, UQCRFS1, USO1, USP9Y, VCF1, VDAC1, VDAC2, VEPH1, VRK2, WDR18, WDR24, WNT7B, WRNIP1, WWC1, WWP1, XBP1, XPNPEP1, YEATS2, YPEL5, YWHAH, ZC3H10, ZFP42, ZMIZ1, ZNF134, ZNF584, ZNG1A

Column: oncotarget-07-61215-s010.xlsx-Module-green
Caption: specific developmental stages or with the entire developmental process (Figure 4, Figure S4 and **Dataset S8**)
Genes (601): A4GALT, AARS1, ABCG2, ACAT2, ACO2, ACOT7, ACSF3, ACTB, ACTN4, ACTR1A, ADAM15, ADI1, ADK, AFG3L2, AHCYL1, ALDH16A1, ALDH4A1, ALKBH7, ANAPC11, ANAPC16, ANP32E, ANTKMT, ANXA6, AP1B1, AP1S1, APOC1, APRT, ARHGAP8, ARL2, ARL6IP4, ARLN, ARPC1A, ARPC1B, ARPC3, ASNS, ASPSCR1, ATAD3B, ATG4B, ATP5F1B, ATP5F1C, ATP5F1D, ATP5F1E, ATP5MC1, ATP5MC3, ATP5MF, ATP5MG, ATP5PD, ATP5PF, ATP5PO, ATP6V0C, ATP6V1F, AUP1, BANF1, BAX, BCAR1, BIN1, BLOC1S1, BOLA3, BORCS7, BSPRY, CA12, CACYBP, CAPN2, CAPNS1, CARS2, CC2D1A, CCDC152, CCDC167, CCDC85C, CCKBR, CCN2, CCND3, CCT3, CCT4, CCT7, CD151, CD53, CD81, CDX2, CEBPA, CERS4, CHCHD10, CHCHD3, CHEK2, CHKB, CHMP4A, CIAO2B, CIB1, CIDEC, CITED4, CLDN7, CLIC1, CLN6, CLNS1A, CLPTM1, CLUH, CMC1, CNDP2, COA3, COA4, COMMD3, COMMD4, COMMD7, COPS4, COQ5, COQ9, COX11, COX14, COX17, COX20, COX4I1, COX5A, COX5B, COX6B1, COX7A2, COX7B, COX7C, COX8A, CPVL, CRIP1, CRTAP, CSNK2A1, CTBP1, CTSD, CTSH, CUEDC2, CYC1, CYFIP1, DAD1, DAZAP1, DBI, DBN1, DCTN2, DCUN1D2, DCXR, DDIT4L, DDOST, DDT, DDTL, DDX39B, DECR2, DEF8, DFFB, DGKZ, DHCR7, DHX30, DLGAP4, DLX3, DLX4, DMAC1, DNAJC19, DNPH1, DPP9, DRG2, DUS1L, DUSP6, DYNC1H1, DYNLRB1, EBP, ECHS1, ECI1, EDF1, EEF1B2, EFHD2, EHD4, EIF2S3, EIF4EBP1, EIF5A, EMC6, EMP2, ENO1, ERP29, ESD, ESRRA, EVL, F3, FABP3, FABP5, FAM162A, FAM50A, FASN, FAU, FBXW5, FDPS, FDX1, FECH, FEN1, FGFR4, FKBP2, FKBP3, FLNB, FLOT2, FLVCR1, FOXRED1, FTH1, FTSJ1, FUCA2, FUOM, FZD5, GABARAP, GALE, GALK1, GAPDH, GAS6, GATAD1, GATD3, GCSH, GDPD2, GFUS, GID8, GLE1, GLG1, GLMP, GLRX5, GMPR2, GNAS, GNB1L, GOLT1B, GPAA1, GPI, GPS1, GRK6, GSTK1, GSTP1, GSTZ1, H2AC25, H2AJ, HADHB, HAUS1, HAUS7, HDDC2, HEXD, HMGA1, HSP90AB1, HSPD1, HSPE1, HYPK, IFITM2, IFITM3, IL34, IMMP1L, IMPA2, IMPDH2, INA, INF2, JDP2, JTB, JUND, JUP, KAT2A, KDELR2, KGD4, KHNYN, KLF6, KRT8, KRTCAP2, KXD1, L3HYPDH, LAMP2, LAMTOR1, LARGE2, LEPROTL1, LMAN2, LMNA, LMNB2, LRPAP1, LRRC45, LRRC58, LSM4, LSM7, LSMEM2, LY6E, LYN, LYPD6B, LYRM7, MACROH2A1, MAP2K2, MAPK9, MAPKAPK5, MAZ, MCM5, MCRS1, MCTS1, MDH2, MDK, ME2, METTL15, METTL26, MGLL, MGST1, MGST3, MICOS10, MICOS13, MIF, MKKS, MLST8, MPRIP, MRPL10, MRPL11, MRPL14, MRPL17, MRPL33, MRPL34, MRPL36, MRPL38, MRPL4, MRPL40, MRPL54, MRPL57, MRPS11, MRPS12, MRPS14, MRPS15, MRPS16, MRPS18C, MRPS24, MRPS25, MRPS33, MRPS34, MRPS35, MRPS5, MRPS6, MTCH2, MTHFD1L, MVD, MXD3, MYL11, MYL12A, MYL12B, MYL6, MYL6B, NAA10, NAA38, NAXE, NDUFA1, NDUFA10, NDUFA11, NDUFA13, NDUFA2, NDUFA6, NDUFA8, NDUFAF3, NDUFAF6, NDUFB10, NDUFB11, NDUFB2, NDUFB4, NDUFB5, NDUFB6, NDUFB7, NDUFB8, NDUFB9, NDUFC2, NDUFS3, NDUFS4, NDUFS5, NDUFS6, NDUFS7, NDUFS8, NDUFV1, NDUFV2, NDUFV3, NFE2L1, NFKB1, NFU1, NHERF1, NIT2, NLRP7, NME1, NME2, NMI, NMU, NOA1, NPC2, NR2F6, NR4A1, NT5C3B, NTHL1, NUTF2, OAZ1, OGDH, OGFOD3, OXA1L, PARK7, PAXX, PCBD1, PCBD2, PCLAF, PDHA1, PDHB, PDIA6, PDXK, PEBP1, PEMT, PEX19, PFKL, PGAM1, PGK1, PGM2, PGP, PHB1, PHB2, PHKA1, PHPT1, PIN1, PKIB, PKM, PLA2G10, PLEC, PLEKHJ1, PMF1, POLD2, POLE, POLR2H, POLR2I, PPA2, PPCS, PPIA, PPIB, PPIC, PPIH, PPP1R14B, PRCP, PRDX2, PRDX3, PRDX5, PRDX6, PRELID1, PRKAR1B, PRMT1, PRMT7, PRODH, PRSS8, PSAP, PSMB10, PSMB3, PSMB4, PSMB5, PSMC2, PSMD5, PSMG3, PTDSS2, PTGR1, PTS, PUS7, PUSL1, PWWP2B, QPRT, RAB11FIP1, RAB25, RAB2A, RAD23A, RANGRF, RAPGEF1, RASGRP2, RBM15B, RBM3, REX1BD, RFC5, RFLNA, RHBDF1, RHOU, RMDN1, RNASE1, RNASEK, RNF145, ROMO1, RPL13, RPL14, RPL17, RPL19, RPL22, RPL22L1, RPL27A, RPL32, RPL39L, RPL8, RPS14, RPS15, RPS3, RPS6KA4, RPS7, RPS9, RPSA, RPUSD2, RTKN, RTL8C, RUVBL1, RUVBL2, RWDD1, S100A10, S100A11, S100A13, S100A6, SCD, SCO2, SDHB, SDR39U1, SEC11A, SEC11C, SELENOP, SERF2, SERPINB1, SH3GLB2, SIGIRR, SLC10A3, SLC20A2, SLC25A1, SLC25A10, SLC25A11, SLC25A35, SLC25A5, SLC29A2, SLC52A2, SLC66A1, SLC7A5, SLIRP, SMARCD2, SMC1A, SMIM8, SNRPA, SNRPG, SNX7, SOD1, SOD2, SP6, SPNS1, SSR4, STARD10, STC2, STK26, STUB1, SUCLG1, SUMF1, SUMO3, TACR2, TAGLN2, TALDO1, TBC1D20, TBCCD1, TDG, TECPR1, TECR, TEN1, THOP1, THUMPD1, TIMCC, TIMM13, TIMM8B, TJP3, TKT, TMED3, TMEM141, TMEM147, TMEM223, TMEM258, TMPRSS13, TP53, TPI1, TPP1, TRABD, TRAP1, TRAPPC2L, TRIP6, TSPAN15, TSR3, TTC19, TUBA1B, TUBB, TUFM, TYW3, UBAC2, UBE2F, UBE2G2, UBE2M, UBL4A, UBN2, UCHL3, UQCC5, UQCC6, UQCR11, UQCRC1, UQCRC2, USP22, VAMP8, VARS1, VCL, VMA21, VPS28, VPS29, VPS35, VTI1B, WDR83OS, WNT7A, YDJC, YIF1A, ZDHHC12, ZFP64, ZFPL1, ZNG1E, ZPR1

Column: oncotarget-07-61215-s010.xlsx-Module-greenyellow
Caption: specific developmental stages or with the entire developmental process (Figure 4, Figure S4 and **Dataset S8**)
Genes (756): ABCD4, ABCG4, ABHD16A, ABL1, ABTB2, ACAT1, ACOT2, ACTN1, ACVR1B, ACVR2B, ADAMTS18, ADGRD1, ADPGK, AGGF1, AKIRIN2, ALAS1, ALDH5A1, ALKBH1, ALOX15, ANAPC10, ANKRD11, ANKRD37, ANKRD44, ANO7, AOAH, ARB2A, ARHGAP18, ARHGAP39, ARID1A, ARID4B, ARL6, ARPP21, ARV1, ASB8, ASF1A, ASF1B, ATG4C, ATP2B1, ATP6V1D, ATP7B, ATXN1, ATXN2, AURKA, AUTS2, BAIAP2, BANP, BARD1, BAZ1A, BAZ2A, BCL2L10, BCL2L12, BHMT2, BICRA, BIN3, BIRC2, BIVM-ERCC5, BNC1, BOD1, BPTF, BRCA1, BRCA2, BRD3, BRME1, BRPF1, BTG4, C10orf95, C12orf75, C17orf58, C1orf146, C1orf210, C5orf34, C5orf47, CALM1, CAMSAP1, CAPN10, CASP6, CASP9, CBLN4, CBY1, CCDC120, CCDC137, CCDC15, CCDC181, CCDC186, CCDC27, CCDC81, CCDC88A, CCNP, CCR3, CCZ1, CCZ1B, CDADC1, CDC40, CDC42BPB, CDC5L, CDCA2, CDH5, CDS1, CELA2A, CENPP, CEP152, CEP295, CEP85, CEP95, CFAP210, CFAP298, CFAP53, CFAP92, CFAP96, CHAF1A, CHD7, CHMP3, CHMP7, CHRDL1, CHURC1-FNTB, CIRSR, CISD1, CISH, CKMT2, CKS1B, CLDN18, CLEC10A, CLMN, CLSTN1, CMTM4, CMTM8, CNGB3, CNNM1, CNRIP1, CNTN5, COG2, COL22A1, COL4A4, COMMD10, COMMD2, COPRS, COPS8, CPEB1, CPT2, CRELD2, CRISPLD1, CRMP1, CRY1, CSRP2, CTBS, CTNNBIP1, CUX1, CWC25, CWF19L1, CXXC4, CYB5A, CYLD, CYP2C18, CYP46A1, CYSTM1, DAAM1, DACT3, DAP, DAPP1, DCAF7, DCHS2, DCLK2, DCP1A, DDX19B, DENND11, DEPDC7, DERA, DGUOK, DHX16, DIRAS2, DKC1, DMRTB1, DNAAF4, DNAH11, DNAH3, DNAJA3, DNAJB11, DNAJC3, DNAJC9, DNAL4, DPF2, DPY30, DSN1, DSTN, DTX3, DUSP7, DVL2, DYNLT2B, EBF1, EBLN1, EBPL, EEF1A1, EEPD1, EFNB2, EIF3L, EIF5B, ELF1, ELOVL4, EMC8, EMX1, ENKD1, EPC1, EPSTI1, ERGIC2, ESCO1, ESPL1, ETFA, EXO1, EXOC3L2, EXOSC9, EXT1, FAAP24, FAHD1, FAM111B, FAM117A, FAM133B, FAM13A, FAM149A, FAM167A, FAM184B, FAM220A, FAM228A, FANCM, FASTKD3, FBH1, FBXL6, FBXL7, FBXO27, FBXO43, FBXO45, FGF14, FHOD3, FICD, FIP1L1, FLYWCH2, FOXO3, FOXQ1, FRA10AC1, FRAT1, FRMD3, FSAF1, FSTL5, FTL, FTMT, FURIN, FYB2, FYN, FZD3, GALNT5, GCH1, GEMIN5, GGACT, GGCT, GGNBP2, GLCCI1, GLRX2, GNA11, GNPDA2, GNPTG, GOLGA2, GOPC, GPLD1, GPN1, GPR137B, GPR37, GRB7, GRIP1, GRM4, GRTP1, GTF2B, GTSE1, HCST, HEXB, HHEX, HIC2, HMG20B, HMGXB4, HOXA7, HOXD8, HPS3, HSPA1A, IFT25, IFT81, IGDCC3, IGSF11, IL9, INPP5E, INTS15, IQCB1, IQGAP2, IRAK1BP1, IRF8, ISOC1, ITSN2, JAKMIP1, JARID2, JHY, KCNB2, KCNJ6, KCNN2, KCTD5, KDM5A, KDM6A, KDM6B, KHSRP, KIF14, KIF22, KIF26B, KIF3A, KIF4A, KIF4B, KIFBP, KIFC3, KIT, KLF11, KLF2, KLHDC3, KLHL20, KLHL23, KLHL26, KLHL7, KMT2B, KMT2C, KPNA7, LAGE3, LAMTOR3, LARP7, LDHAL6A, LEF1, LEO1, LHX8, LRP11, LRRC17, LRRC3B, LRRC4, LRRC8B, LTN1, LYAR, MAFG, MAP2K1, MAP9, MAPK4, MARCHF11, MARCHF4, MBD4, MCAM, MCM7, MCOLN2, MEAF6, MED10, MED19, MED25, MELK, METTL13, METTL25B, MGA, MGST2, MICAL2, MIS18A, MISO1, MITD1, MITF, MIXL1, MKNK1, MKNK2, MMP1, MMUT, MNAT1, MND1, MNT, MOB1A, MOS, MPHOSPH6, MPHOSPH8, MPP4, MRAS, MRNIP, MRPL18, MRPL32, MRPS31, MT1E, MT2A, MTERF3, MTF1, MTF2, MTMR3, MTRFR, MXD4, MXI1, MYLIP, MYOM2, MYPOP, N4BP1, NAGPA, NAPEPLD, NCBP3, NCOR1, NDUFB1, NDUFS2, NECAP2, NEMF, NETO2, NFATC3, NFE2L2, NFKBIA, NFRKB, NHLRC3, NHSL3, NIPBL, NOC3L, NPAT, NPC1, NPL, NR2F1, NR2F2, NR6A1, NSL1, NSMCE3, NUDT11, NUF2, NUP188, NUP210, NUP35, NUP37, NUP42, OAF, OBI1, ODC1, OFD1, OOEP, OR2T4, OR7E24, ORC5, ORMDL1, OSBPL3, OSR1, OTUB1, OTUD3, OTUD4, PAG1, PAK1IP1, PAPSS1, PARD3, PARD6G, PARP12, PARP16, PASK, PCBP1, PCDH11X, PCGF1, PCID2, PCNA, PCOLCE2, PCSK9, PDCD5, PDCD7, PDE7A, PDE9A, PEX7, PGCKA1, PHC2, PHF13, PIM3, PLCB1, PLEKHA5, PLIN5, PLK3, PNPLA4, POGLUT2, POLG2, POLR1A, POLR3E, POLR3GL, PORCN, PPFIA1, PPHLN1, PPM1G, PPP1R3D, PPP3CA, PPP3CC, PRC1, PRELID2, PRKACA, PRMT2, PROSER2, PRPF40A, PRR16, PRR23E, PSD3, PSIP1, PSMA7, PSMF1, PTN, PTPDC1, PWP1, PXK, PYGO2, PYM1, QKI, QSOX2, RAB20, RAB29, RAB6D, RABGAP1, RAC1, RAD51AP1, RADIL, RASEF, RASL11A, RBBP7, RBBP8, RBM17, RBM27, RCC2, REL, REPIN1, RETREG1, RFC4, RGMA, RHOT1, RIOK1, RIOX2, RIPOR3, RLIG1, RNF130, RNF157, RNF34, RNLS, RP9, RPA1, RPGR, RPIA, RPL26L1, RPLP0, RPS10, RPS18, RPS4X, RRAGC, RTKN2, RTN4, RUNX1T1, S100Z, SACK1E, SAMD1, SAMD10, SAMD4B, SART1, SAV1, SAXO6, SAYSD1, SCAPER, SCFD1, SCIN, SCMH1, SCML1, SDCCAG8, SDS, SEC61B, SEC62, SELENOH, SELENOK, SEMA4B, SETDB2, SF3B4, SFMBT1, SH3BP5, SHCBP1, SHD, SHMT2, SIRT7, SKP1, SKP2, SLBP, SLC25A37, SLC25A42, SLC35D1, SLC35G1, SLC39A14, SLC43A2, SLC75A1, SLC7A9, SLCO3A1, SLF1, SLU7, SMARCAL1, SMC3, SMIM14, SMKR1, SNAP29, SNAPIN, SNX15, SNX24, SNX25, SOCS2, SOCS7, SON, SOX30, SPATA22, SPDL1, SPG21, SPOCK3, SPOP, SQSTM1, SREK1IP1, SSBP3, ST8SIA1, STARD3NL, STARD7, STK4, STRBP, STX16, STX2, SUCO, SUGCT, SUGT1, SUN1, SUSD3, SVBP, SYCP3, SYNJ2BP, SYT17, TACC3, TAFA5, TAX1BP1, TBC1D2B, TBC1D7, TBL1X, TCAF1, TDP1, TDRD1, TDRP, TENT4A, TEX9, TFAP2B, TFB1M, TFG, THOC2, THOC7, THRB, TIAM1, TIAM2, TICAM1, TJAP1, TM9SF1, TMEM131L, TMEM14A, TMEM14B, TMEM150A, TMEM171, TMEM18, TMEM184B, TMEM35B, TMEM38A, TMEM41A, TMEM43, TMEM50B, TMEM60, TMEM87A, TNFAIP6, TNFSF13, TNRC6A, TNRC6B, TOB1, TOP1, TPR, TRAK1, TRIM6, TRIM62, TRIP11, TRIP13, TRMT11, TRMT44, TROAP, TSC22D2, TSG101, TSHZ1, TSKU, TSPAN19, TSPAN5, TSPAN7, TTC32, TTC5, TUBD1, TUSC1, UBA3, UBA52, UBC, UBE2H, UBE2I, UBE2R2, UBE2T, UBLCP1, UBXN4, UCK2, UFL1, UHRF1, UNKL, UPF3A, USF2, USP14, USP16, USP44, USP47, VANGL1, VPS13C, VPS26C, VPS4A, WDR33, WDR75, WRAP73, XPA, XPC, XRN2, YPEL1, YWHAB, ZAR1L, ZBTB16, ZBTB22, ZBTB39, ZBTB49, ZC2HC1A, ZC3H12A, ZC3H13, ZC3H18, ZC3H7A, ZCCHC17, ZCCHC2, ZCCHC3, ZCWPW2, ZDHHC13, ZDHHC18, ZDHHC7, ZFP36, ZFYVE21, ZIM2, ZMAT1, ZNF136, ZNF14, ZNF215, ZNF22, ZNF324, ZNF395, ZNF397, ZNF407, ZNF438, ZNF44, ZNF462, ZNF513, ZNF514, ZNF521, ZNF540, ZNF559, ZNF598, ZNF618, ZP1, ZUP1

Column: oncotarget-07-61215-s010.xlsx-Module-yellow
Caption: specific developmental stages or with the entire developmental process (Figure 4, Figure S4 and **Dataset S8**)
Genes (590): AAR2, AASDH, ABCB1, ABCF1, ABCF2, ABT1, ACAA1, ACBD5, ACTA1, ACTG1, ACVR1, AEBP2, AGO3, AGPS, AHCTF1, AK7, ALDH8A1, ANKRD12, ANKRD13C, ANKRD36, ANKRD36B, ANKRD52, ANKZF1, AP1G1, AP2A1, AP4B1, AP5S1, APPL1, ARF5, ARGLU1, ARHGAP11A, ARL1, ARL4D, ARL6IP1, ARMCX5, ATAD2, ATF7IP, ATG101, ATG13, ATG14, ATG16L1, ATG5, ATP6V1C2, ATP6V1G1, ATP9B, AZIN1, B9D2, BAG4, BAG6, BAZ2B, BCOR, BDP1, BLZF1, BNIP2, BRIX1, BTAF1, BTK, BZW1, C12orf43, C17orf75, C18orf32, C2orf69, C3, CAB39L, CABP7, CASP3, CCDC117, CCDC157, CCDC174, CCDC82, CCNT1, CCNT2, CD68, CDC20, CDC23, CDC37, CDC6, CDCA4, CDK17, CDR2, CEP97, CFAP97, CGRRF1, CHD1, CHMP5, CISD2, CKAP2L, CLCC1, CLK1, CRBN, CRIPT, CRY2, CSAG1, CTNNBL1, CTTN, CUL2, CXADR, CXorf49B, CYCS, CYTH3, D2HGDH, DAGLB, DARS1, DAXX, DAZAP2, DBF4B, DCAF13, DCBLD1, DCUN1D5, DDB1, DDI2, DDIAS, DDX20, DDX39A, DDX3X, DDX49, DHDDS, DHX32, DHX37, DIPK1A, DIS3, DIS3L, DNAJB1, DNAJB14, DNAJB9, DNAJC8, DNAL1, DNM1L, DNTTIP2, DOCK9, DUXA, DYSF, E2F6, E4F1, EDARADD, EDC3, EID3, EIF3J, ELL3, ELP4, ENO2, EPB41L3, EPC2, EPHX4, EPRS1, ERCC3, ESS2, EXOC6B, EZH2, FAM32A, FAM53C, FANCB, FASTKD5, FBXO5, FBXO7, FEM1B, FLT3LG, FNBP1L, FNTA, FOXRED2, FRG1, FYTTD1, GABRA4, GET3, GIN1, GINS3, GLUL, GNAI3, GNL3L, GNPDA1, GP6, GPATCH11, GPATCH2L, GPATCH3, GPBP1, GPD2, GRAMD1C, GRWD1, GTF2H2, GTPBP4, GUCA1B, GUCY1B1, H2AZ1, HAUS3, HEATR5A, HERC5, HIP1, HK2, HMGN4, HNRNPH1, HNRNPU, HSD17B4, HSDL2, HSPA5, IFT80, IL20RB, ILF2, IMPDH1, INO80C, ISG20L2, ISY1, ITGB1BP2, KANSL3, KAT5, KBTBD4, KCMF1, KIAA1191, KITLG, KLF17, KNL1, KPNA2, LAMB1, LARP1, LATS1, LCLAT1, LEMD3, LENG9, LHB, LINS1, LMBR1L, LRP12, LSG1, LUC7L3, LYG1, MAGEA12, MAGEA2, MAGEA2B, MAGEA3, MAGEA4, MAGEA6, MAP3K13, MAP4K4, MAPK1, MARCHF8, MATR3, MBD5, MBNL1, MCL1, MDC1, MED17, MED4, MED6, MED7, METAP2, METTL22, MFAP1, MFAP3, MFN1, MFSD2A, MNS1, MORF4L1, MOSPD1, MPHOSPH10, MPP1, MRPL39, MRPS21, MRPS26, MTAP, MTERF1, MTPN, MYO5A, NAE1, NCBP2, NDUFAF4, NEDD4, NEK2, NGDN, NGFR, NHSL2, NLK, NLN, NOL10, NOLC1, NOM1, NOP9, NPEPPS, NPR3, NR1D2, NR2C2, NUDT17, NUFIP1, NUFIP2, NUP155, NUP98, NUSAP1, OGA, ORC2, OSER1, OXCT1, PABIR3, PAF1, PALM2AKAP2, PALS1, PARP11, PBX3, PDCD11, PDCD2, PDE12, PDK3, PDLIM1, PDRG1, PDXP, PFDN4, PFKFB3, PGAM5, PGBD2, PHAX, PHC3, PHF5A, PIK3C3, PILRB, PIP4P1, PIP5K1A, PNN, PNRC2, POLE3, POLQ, POLR1C, POLR2A, POP1, PPIG, PPP4R3A, PPP4R3B, PPP6R3, PRAF2, PRAMEF15, PRAMEF17, PRAMEF18, PRAMEF19, PRAMEF22, PRAMEF4, PRAMEF5, PRAMEF6, PRG4, PRKAA1, PRKAG1, PRKRIP1, PRPF38A, PRR23C, PRRG1, PSMC4, PTPN9, PTTG1IP, R3HDML, RAB3D, RAB5A, RABGEF1, RACGAP1, RAD52, RAD54L, RAP1B, RAP1GDS1, RASA2, RB1CC1, RBM15, RBM25, RBM39, RBMX, RBPMS, RESF1, RFC1, RFC3, RIC8A, RIC8B, RINT1, RIT1, RLIM, RNF11, RNF25, RNPEP, RNPS1, RP2, RPF1, RPGRIP1, RPP14, RPRD1B, RPS6KA3, RRAS2, RRM2, RRP12, RRP8, RRP9, RSBN1, RSBN1L, RSPH10B, RSRC2, RTN2, S100B, SAMD8, SARAF, SBNO1, SCNM1, SDAD1, SEPTIN7, SERAC1, SERINC1, SERP1, SFTPD, SGK1, SGPL1, SH3BGRL2, SH3GL3, SIRT1, SIVA1, SKA2, SLC15A4, SLC16A1, SLC25A44, SLC35A3, SLC38A9, SLC49A4, SLC60A2, SLC7A7, SMC6, SMG5, SMIM15, SMPD4, SNRNP35, SNX5, SOX2, SP1, SPINT2, SPMAP2, SPMIP9, SPX, SRF, SRP9, SRSF1, SRSF3, SRSF5, SRSF6, SS18, SSX1, SSX2, SSX2B, SSX3, ST8SIA5, STAM, STOM, STXBP3, STYX, SULT2A1, SUPT7L, SYTL5, TAF1C, TAF7, TCAIM, TCHH, TCN2, TERF2IP, TFAM, TFAP2C, TFDP1, TFPT, THOC5, TKTL1, TMEM106B, TMEM109, TMEM131, TMEM14C, TMEM164, TMEM209, TMEM237, TMEM91, TOP2A, TOP3A, TOPORS, TOR1A, TPM1, TPRX1, TRA2B, TRAPPC13, TRAPPC6B, TRIM38, TSR2, TTC1, TTC4, TTF1, TTI2, TTLL12, TUBA3D, TUBB4B, TUT1, TXNDC5, UBAP1, UBE2E3, UBE2G1, UBE2J2, UBE2L3, UBL7, UBR4, UBXN7, UHMK1, ULK2, UPF1, UPF2, UPF3B, UPK3BL1, URB1, USP1, UTP14A, UTP15, UTP25, UTP3, VDAC3, VPS26B, WASL, WDR3, WDR43, WDR45, WDR46, WDR89, WDSUB1, WNK3, WRAP53, WWC2, XPO1, XPO6, YES1, YTHDF2, YTHDF3, ZBED5, ZBED8L, ZBTB1, ZBTB10, ZBTB11, ZBTB3, ZFAND5, ZFP37, ZFP90, ZFYVE19, ZFYVE27, ZIK1, ZIM3, ZKSCAN5, ZNF100, ZNF140, ZNF157, ZNF174, ZNF180, ZNF189, ZNF207, ZNF212, ZNF226, ZNF23, ZNF256, ZNF260, ZNF266, ZNF268, ZNF273, ZNF280A, ZNF300, ZNF350, ZNF398, ZNF408, ZNF410, ZNF460, ZNF506, ZNF507, ZNF544, ZNF557, ZNF582, ZNF586, ZNF595, ZNF596, ZNF614, ZNF615, ZNF639, ZNF670, ZNF675, ZNF684, ZNF700, ZNF701, ZNF704, ZNF716, ZNF728, ZNF74, ZNF766, ZNF8, ZNF829, ZNF830, ZNF845, ZNF878, ZNF880, ZNF891, ZNF92, ZNHIT6, ZSCAN32, ZSCAN5B, ZSWIM7

Column: oncotarget-07-61215-s010.xlsx-hub_genes-black
Caption: specific developmental stages or with the entire developmental process (Figure 4, Figure S4 and **Dataset S8**)
Genes (10): ANXA2, ATP5PB, DAG1, EPCAM, LAMC1, PRDX1, PTPRF, RBM47, SQLE, TET1

Column: oncotarget-07-61215-s010.xlsx-hub_genes-brown
Caption: specific developmental stages or with the entire developmental process (Figure 4, Figure S4 and **Dataset S8**)
Genes (11): DUSP12, EIF1AD, HAPSTR1, MAP1LC3B, MED26, MKRN1, RNF168, SERTAD3, UBP1, WDR47, YRDC

Column: oncotarget-07-61215-s010.xlsx-hub_genes-green
Caption: specific developmental stages or with the entire developmental process (Figure 4, Figure S4 and **Dataset S8**)
Genes (14): APRT, ARPC1B, ATP5MC3, ATP5PO, COX4I1, DMAC1, GAPDH, MDH2, MRPL11, NDUFS6, NME2, PPIA, PRELID1, RPS9

Column: oncotarget-07-61215-s010.xlsx-hub_genes-greenyellow
Caption: specific developmental stages or with the entire developmental process (Figure 4, Figure S4 and **Dataset S8**)
Genes (151): ABL1, ACVR2B, ARHGAP39, ATXN2, AURKA, BAIAP2, BANP, BARD1, BCL2L10, BICRA, BIN3, BOD1, BRPF1, BTG4, C10orf95, C5orf34, CCDC15, CCNP, CCR3, CENPP, CFAP96, CHD7, CHMP3, CIRSR, CLDN18, CMTM4, CNRIP1, COL22A1, COPS8, CPEB1, CRMP1, CRY1, CSRP2, CUX1, CXXC4, DAAM1, DCLK2, DEPDC7, DMRTB1, DNAH11, DNAL4, DPF2, EBF1, EPC1, ETFA, FAM149A, FAM167A, FAM184B, FAM228A, FBXO27, FBXO43, FGF14, FOXO3, FYN, GCH1, GNA11, GPR37, GRTP1, HHEX, HMGXB4, IGSF11, INPP5E, INTS15, IRF8, JARID2, KCNJ6, KDM6A, KIF3A, KIFC3, KLF2, KLHL26, LEF1, LRRC17, LRRC8B, MAP2K1, MARCHF4, MBD4, MICAL2, MIS18A, MISO1, MIXL1, MPHOSPH8, MRNIP, MTF2, MXD4, MYLIP, MYPOP, NECAP2, NFKBIA, NFRKB, NPC1, NUF2, ORC5, OTUD3, PAG1, PARD6G, PARP12, PARP16, PCDH11X, PCGF1, PDE9A, PLIN5, PPP1R3D, QSOX2, RIOK1, RNF157, RUNX1T1, SAMD1, SAXO6, SCAPER, SCIN, SDCCAG8, SDS, SH3BP5, SKP2, SMIM14, SMKR1, SOCS7, SOX30, SPOCK3, STX2, SUSD3, TACC3, TAFA5, TCAF1, TENT4A, TEX9, TFAP2B, TIAM1, TMEM131L, TMEM14B, TMEM60, TNFSF13, TNRC6A, TNRC6B, TRIM62, TRMT44, TSG101, TSHZ1, TSPAN5, TTC5, UBE2H, UBXN4, UFL1, UNKL, YPEL1, ZAR1L, ZBTB16, ZBTB49, ZC3H18, ZIM2

Column: oncotarget-07-61215-s010.xlsx-hub_genes-magenta
Caption: specific developmental stages or with the entire developmental process (Figure 4, Figure S4 and **Dataset S8**)
Genes (24): BMP4, CCNA1, DLX2, FAM9B, H2BC21, H3C1, IRF4, MBD3L2, MBD3L3, MBD3L4, MBD3L5, PNP, PRAMEF1, PRAMEF13, PRAMEF2, RBBP6, RFPL1, RFPL2, RFPL3, RFPL4A, RFPL4B, TRIM49C, UBTFL1, ZNF705A

Column: oncotarget-07-61215-s010.xlsx-hub_genes-pink
Caption: specific developmental stages or with the entire developmental process (Figure 4, Figure S4 and **Dataset S8**)
Genes (325): ABCB4, ABHD2, ACCSL, ADAD1, ADAMTS9, ADAMTSL1, ADAR, ADCY5, AFAP1, AFAP1L2, AGK, AGO2, AKAP11, ALMS1, AMBRA1, APPL2, ARHGAP26, ARHGAP32, ARL13B, ARMC8, ASAP2, ATP2B4, ATXN2L, B3GNT2, BACH1, BMP6, BORCS5, BRD1, BRINP1, BTBD10, C2CD5, C3orf38, CALML4, CAMK2G, CAPRIN2, CASC3, CCBE1, CCDC121, CCDC25, CCDC6, CCDC77, CCDC88C, CCND2, CCNI, CDCA7L, CDH3, CELSR1, CERS2, CFAP58, CHEK1, CHIC1, CLOCK, CMTR1, CNOT11, CNOT6L, COG5, CREB5, CRISPLD2, CTTNBP2NL, CUX2, DAAM2, DAW1, DAZL, DCAF5, DCDC2, DCT, DDX59, DIRAS3, DOP1A, DRC11, DUSP10, DYNC1I2, EBF2, EEF2K, EIF2AK2, EIF4ENIF1, ELK3, ELMO2, ENG, EPAS1, EPHB1, ERBB4, ESCO2, FANCI, FBLN5, FBXL5, FBXW12, FMN1, FMN2, FNDC3B, FNIP2, FSTL4, GAB1, GBF1, GCNT3, GDAP1, GIT2, GLIPR1, GLYATL1, GNA14, GNAI1, GNAT2, GNG12, GNG2, GPC6, GPR39, GRM7, GSDME, GTF2A1L, H1-1, H1-8, HABP2, HDAC9, HDC, HELZ, HENMT1, HIPK2, HIVEP1, HMCN1, HPSE2, HSDL1, IAH1, IGF1R, IMPA1, ING3, INTS8, INTS9, IRAG1, IRF6, ITPR1, JAG1, KALRN, KATNAL1, KDM3A, KIF13B, KMT2D, LAD1, LIMK1, LINGO2, LMBRD1, LMO7, LPCAT4, LRP1B, LRRC49, LRRC8E, LRRTM4, LYPD1, MACO1, MADD, MAP3K7CL, MB21D2, MCTP2, MED13, MGAT5, MPP2, MSI2, MSL2, MYH15, MYO1H, NAA35, NAV3, NCALD, NCAPH, NEDD1, NEMP1, NEO1, NLRP11, NLRP13, NLRP4, NLRP5, NOD1, NOS1AP, NPM2, NR2E1, NRAP, NRG4, NSD2, NSG1, NSMCE4A, NUMB, OGFOD1, OSBP, OSBPL10, PADI6, PAIP1, PAIP2B, PATL2, PAXIP1, PCP4L1, PDK1, PDLIM2, PHACTR3, PHEX, PHF21A, PHF8, PIAS4, PITRM1, PLAGL2, PLEK2, PLEKHA7, PLEKHG1, PLEKHM2, PLS1, PLXNC1, POLB, POLD3, PON2, PPP1R3C, PRDM10, PRDM4, PREP, PREPL, PREX1, PSEN2, PTK2B, PTPN13, PTPN3, PXYLP1, RAB3GAP2, RASA3, RBM46, REC114, RERE, REV1, RHBDD1, RIMKLA, RMC1, RNF10, RNF111, RNF14, RNF38, RPH3A, RYR3, SACM1L, SAMD12, SAMD4A, SASS6, SAXO1, SEC14L1, SEC22A, SEC24C, SGMS2, SIN3A, SKOR1, SLC12A8, SLC27A6, SLC43A3, SLC4A7, SMAD1, SMARCC2, SMPD3, SMURF1, SMURF2, SOHLH2, SOX13, SPDYC, SPECC1, SPIN3, SPINDOC, SREBF2, SRPK1, STAG3, STK24, STK39, STX6, SUPT20HL2, SUPT3H, SUSD6, SVOPL, SYNE1, SYNE2, SYT16, SYTL2, SYTL3, TAF3, TAFA4, TASOR2, TBC1D14, TCF20, TECPR2, TECTA, TENT5C, TEX2, THBS4, THSD4, THSD7A, THYN1, TICRR, TIFA, TMCC1, TMEM132B, TMEM163, TMEM200A, TMEM268, TMEM74, TNIK, TP63, TRAF3IP2, TRAFD1, TRAM2, TRIM77, TRIO, TRPA1, TUBG2, TULP3, UBE2D3, UNC13C, VAV3, VWA5A, WDFY1, WDR41, WEE2, WFDC2, WHRN, YIPF6, ZC2HC1B, ZCCHC14, ZCCHC7, ZCWPW1, ZHX3, ZMYM2, ZNF280B, ZNF280C, ZNF652, ZSWIM3

Column: oncotarget-07-61215-s010.xlsx-hub_genes-red
Caption: specific developmental stages or with the entire developmental process (Figure 4, Figure S4 and **Dataset S8**)
Genes (9): ACOT11, ARGFX, BIK, DRAM1, FRAT2, GABARAPL1, LARP1B, LDHA, SLC35F2

Column: oncotarget-07-61215-s010.xlsx-hub_genes-yellow
Caption: specific developmental stages or with the entire developmental process (Figure 4, Figure S4 and **Dataset S8**)
Genes (18): ATG101, BZW1, CUL2, GPATCH3, KLF17, MED4, MFAP1, MFSD2A, NUSAP1, PALS1, PFKFB3, PRAMEF18, PRAMEF22, SAMD8, TPRX1, ULK2, ZIM3, ZNF280A
